Gene lists read by software from the paper's tables and supplementary files (Rummagene). Names were converted to human gene symbols, whatever the organism studied; row order is not kept.

Genes (6): CDC73, MTOR, PIK3CA, KDM5C, PRKN, FBXO4
Column: 40618_2026_2855_MOESM3_ESM.xlsx-Sheet1-Gene_Name

Paper: PMC13627242
